Paper: PMC5865817
Gene lists read by software from the paper's tables and supplementary files (Rummagene). Names were converted to human gene symbols, whatever the organism studied; row order is not kept.

Column: mmr-16-05-6499.nxml--Gene_name
Caption: inhibitor 2 (TIMP2) in the Brown module with higher degrees were associated with survival (**Table III**)  Top 10 genes with high degrees in Brown moduleCOL6A3EFEMP2FBN1FSTL1GLT8D2HEG1RAB31SPARCSPOCK1TIMP2
Genes (10): EFEMP2, RAB31, FBN1, HEG1, COL6A3, SPARC, SPOCK1, TIMP2, FSTL1, GLT8D2
